Paper: PMC6123400
Gene lists read by software from the paper's tables and supplementary files (Rummagene). Names were converted to human gene symbols, whatever the organism studied; row order is not kept.

Column: 41422_2018_74_MOESM26_ESM.xlsx-Sheet1-Unnamed_2
Caption: 8 round spermatids, which is a postmeiotic state (Fig. 3a and Supplementary information, Fig. **S2**)  Supplementary information, Table S2
Genes (6): C5 C3 C4A C7 C6 C2
